Paper: PMC13586520
Gene lists read by software from the paper's tables and supplementary files (Rummagene). Names were converted to human gene symbols, whatever the organism studied; row order is not kept.

Column: mmc2.xlsx-Table_S1-Table_S1_Fold_change_abundance_of_mRNAs_KO_WT_using_RT2_Profiler_PCR_Array_Human_Mitochondrial_Energy_Metabolism_Pathway_Plus
Genes (82): ATP5MF, CYB561D1, NDUFB2, NDUFB7, NDUFAB1, NDUFS8, COX7A2L, COX7B, NDUFC2, COX6B1, COX7A2, NDUFA1, ATP5MC1, NDUFA8, NDUFS7, COX5B, COX6C, COX6A2, GADD45B, GAPDH, NDUFB5, HPRT1, ATP5F1A, NDUFV2, UQCRQ, CYC1, EDN1, NDUFS3, NDUFC1, NDUFS2, ATP5F1B, DNAJB1, NDUFA5, NDUFV1, NDUFV3, ATP5PB, UQCRH, SDHB, ARRDC3, NDUFB10, UQCR11, ATP5PF, COXFA4, UQCRC1, ATP5F1C, NDUFB3, ATP5ME, NDUFB6, NDUFB9, NDUFS1, SDHA, NDUFA3, HSPA1B, UQCRC2, ATP5PD, ASB1, B2M, NDUFA2, NDUFS4, NDUFB4, COX4I1, RPLP0, NDUFA6, NDUFA10, NDUFS5, HSPA1A, PPA1, NDUFS6, SDHC, SLC25A25, NDUFB8, ATP5MG, SDHD, COX8A, UQCRFS1, COX6A1, ACTB, NDUFA11, ATP5MC3, COX5A, ATP5MC2, ATP5PO

Column: mmc3.xlsx-Table_S2-Unnamed_1
Genes (11): POU2F2, YY1, ESRRA, TF, MAFF, ETS1, MYC, GABPA, ELF1, TCF12, GATA1

Column: mmc3.xlsx-Table_S2-Unnamed_5
Genes (11): TBP, ATF3, CTCF, ZBTB33, TF, E2F4, REST, ESRRA, POU2F2, NRF1, EGR1

Column: mmc4.xlsx-Table_S3-Table_S3_Mitochondrial_Hsp90_interactors
Genes (717): THEM4, PDHA1, MCU, HINT3, RAB24, PLPBP, PHB2, MRPL43, NUDT9, SDR39U1, TMEM205, PDP1, FKBP10, MRPL20, NDUFB6, STOML2, LACTB2, TIMMDC1, ATPAF1, CYB5B, EXOG, MT-CO2, NNT, STARD7, ACAT1, GTPBP6, NDUFAF4, MRPL50, GRPEL2, NDUFB9, PRDX3, MRPL21, TARS2, ALDH9A1, ARMC10, AGK, MPC1, POLG2, FUNDC2, NDUFB5, GRSF1, TRMT2B, MTPAP, POLDIP2, PTRH2, VARS2, MTCH1, NDUFA13, QDPR, ACAD8, MRPS9, RARS2, MRPL48, ARMCX3, NDUFV1, HIBCH, DNAJA3, RDH14, YARS2, DNAJC11, ACOT13, ATP5PO, DBT, HSD17B10, ALDH4A1, MFN1, CARS2, BCAT2, ETHE1, AFG3L2, BCKDHA, MRPS31, ACSF2, NDUFB1, TOMM70, MRPS5, IVD, YBEY, GCDH, CLPX, FH, PDF, HIBADH, CRYZ, OAT, NIPSNAP3A, TIMM29, FASTKD2, SLC25A3, IMMT, ALKBH1, RIDA, SUCLG1, CLYBL, OSGEPL1, ECHDC1, GCAT, L2HGDH, MRPL55, MICU1, MTX1, TRMT10C, GUK1, FECH, MRRF, HSDL1, GLS, ARL2, NFU1, HSPA9, MRPS18B, PRDX4, PDSS2, ABCD3, MRPS23, DCXR, METTL17, GFM2, MRPS27, VWA8, FASTKD3, TOMM22, PNPLA8, SLC25A22, NSUN4, MGME1, SCO1, ROMO1, SLIRP, ABCB8, CCDC127, SLC25A15, SPTLC2, ECI1, NIT2, MRPS24, TOMM5, COMTD1, CLPB, TIMM50, DHODH, NDUFB7, MCCC1, PDK1, TRMT5, TFAM, CAT, DNM1L, TXNRD2, MRPS12, MRPS6, MRPL45, ECH1, TOMM34, NSUN3, STX17, ECHS1, CPT1A, HTRA2, MTX2, MTHFS, CDK5RAP1, TOP3A, DMAC2, D2HGDH, CYC1, DLST, DUT, AUH, TAMM41, PLSCR3, TOMM40, ACACA, NDUFS8, MTERF3, RMDN1, ACOT7, POLG, HSD17B4, C2orf69, MRPL46, HADHB, WARS2, QTRT1, ISCA1, IDE, OXCT1, LRPPRC, NDUFA7, HARS2, ACADM, HSPE1, LYRM4, MRPL32, CHCHD1, MGST3, ACADS, SPR, SOD2, PXMP4, STOM, PRXL2A, MT-ND1, PDHX, MRPL10, MT-CYB, POLRMT, AGPAT5, PRKACA, IDH3A, COMT, MECR, IDH3B, CRAT, TRMT1, SLC25A12, MRPL16, NUBPL, PMPCB, MRPL13, ATAD1, GTPBP3, SLC25A5, TFB1M, LETM1, TFB2M, GLOD4, PPA2, PARK7, BAX, DUS2, MTHFD2, PXMP2, MARS2, FASTKD4, SLC25A32, SDHB, FOXRED1, PNKD, NDUFAB1, COA3, MRPL9, LDHB, SUOX, GRHPR, NDUFS5, NDUFV3, ME2, TSPO, NAXE, SLC25A11, NT5DC2, GADD45GIP1, ALDH3A2, SUCLA2, TIMCC, CKMT1B, PGAM5, FPGS, TDRKH, COX17, EARS2, DDX28, ACADVL, TIMM23, PNPT1, CYB5R3, MTG2, RCC1L, MT-ND5, MRPS22, TMEM126B, MRPL40, NDUFS6, ATPAF2, RDH13, MRPL28, RMND1, PDK3, PTGES2, ATP5F1C, PCCA, NDUFA5, OPA3, TUFM, TIMM44, SARS2, SDHA, VDAC3, C1QBP, ATAD3B, PTPMT1, ACAD9, ACADSB, SCP2, PDSS1, ACSF3, RPUSD3, MUL1, QRSL1, SLC25A1, MRPL18, ALDH2, DAP3, TMEM70, SLC25A33, XPNPEP3, COQ6, MRPL3, ALDH6A1, DLAT, AASS, IARS2, TMLHE, CROT, MRPS35, ATP5IF1, CBR4, BCS1L, GLUD1, CHCHD6, ACLY, GPX1, MRPS2, NDUFA11, ABHD10, KYAT3, MRPS33, NDUFC2, MRPL19, BCKDK, UQCRFS1, NDUFA9, PDP2, PDPR, MRPS18A, UQCRB, COX18, COX4I1, MRPL15, ATP5F1A, MTIF2, ATP5MG, PC, TXNRD1, SHMT2, ELAC2, SSBP1, PDE12, MPC2, ERAL1, LYPLAL1, ALDH18A1, OXSM, PAICS, NRDC, NADK2, NLN, SLC25A13, MRPS14, AARS2, TIMM22, GATB, HMGCL, HDHD5, EXD2, COX11, COX20, BAK1, LAP3, LETMD1, ARG2, MPST, PARL, DIABLO, MT-ATP6, MAIP1, SUCLG2, FARS2, MRPS34, FDPS, IDH2, MRPS21, METTL15, MTFR1L, PYCR1, COQ3, MIMS1, ISCU, MIEF1, NIF3L1, NDUFB4, MRPL11, SOD1, COQ8A, IDH3G, MRPL23, MCAT, NIPSNAP1, UQCRC1, MTFR1, MRPL12, MTO1, PGS1, PUSL1, PLGRKT, DHTKD1, MCCC2, HSD17B8, PRDX5, SELENOO, ACAA1, LYRM7, AKR7A2, CHCHD3, ATP5F1D, HINT1, NUDT19, MAVS, MRPS28, PDK2, COA7, ETFB, ECI2, MTRF1L, MRPL47, ALDH7A1, ALDH5A1, VDAC2, SIRT5, CPS1, UQCR10, HEBP1, HSDL2, MRPS16, CLPP, MRPL4, GSR, DLD, CPT2, AK3, COQ8B, NT5DC3, SPRYD4, DHX30, MTFP1, FDX1, AHCYL1, ATAD3A, MRPS26, SFXN4, NDUFA10, COX7A2L, OMA1, COX15, MMAB, MRM2, SCO2, MLYCD, APEX1, DHRS7B, RHOT1, NDUFAF2, PITRM1, SLC25A20, VDAC1, FLAD1, AMACR, NDUFAF3, ACOT9, COX6C, LACTB, MRM3, TIMM17A, ACAA2, SURF1, OXA1L, MRPL53, HSPD1, MIX23, MRPL39, COA1, PEX11B, TWNK, MTG1, MRPS15, SLC25A4, ALAS1, PTCD3, NDUFS7, UQCRQ, PRDX6, NDUFA12, RTN4IP1, MRPL41, NDUFA8, AIFM1, COX5A, METTL8, PTGR3, ARF5, CYCS, TIMM10B, ACSS3, MRPL30, MRPL2, FDXR, MPV17L2, PTCD1, PHB1, ACSL1, ALDH1L2, MTHFD1L, FASTKD1, RHOT2, DMAC2L, MFF, MRPS25, PPOX, YME1L1, NIT1, FMC1, TRNT1, HADH, ABCB6, MACROD1, MRPL27, MRPL44, SLC30A9, OXNAD1, UQCC1, MRPL38, HAGH, MTCH2, MRPS7, GOLPH3, GOT2, LONP1, DCAKD, MFN2, TMEM65, PHYH, ATP5ME, ISOC2, NDUFA6, APOO, MRPL37, GHITM, NDUFA2, BCL2L13, NDUFV2, CS, FAM162A, NDUFS2, ETFDH, GPT2, MRPL17, ACAD11, TRMT61B, ACP6, COASY, LYPLA1, BPHL, RSAD1, PREPL, NIPSNAP2, TTC19, RBFA, MRPS11, COX7C, NDUFS4, NDUFAF1, GSTK1, GPX4, SFXN1, DNAJC30, TST, SUPV3L1, NDUFS1, PYCR2, SAMM50, SDHC, UQCRC2, TMEM126A, PRDX2, NDUFB3, NME4, MCL1, CHDH, APOOL, MRPL49, SLC25A10, TRAP1, PPTC7, PUS1, PPIF, NOA1, TSFM, NSUN2, MRPL24, MRPS17, COX5B, ACO2, PARS2, GRPEL1, HADHA, SIRT3, PCCB, THG1L, EHHADH, COQ5, TACO1, COXFA4, HTATIP2, FASTKD5, BCKDHB, SLC25A24, SLC25A14, SND1, MMUT, TOMM20, CPOX, OCIAD1, FIS1, SFXN2, SLC25A6, FASN, NDUFB11, MRPL58, ATP5PB, SLC25A21, GLDC, DGUOK, PDHB, HCCS, ETFA, ABHD11, TRUB2, ATP5MK, NDUFAF5, GUF1, NDUFAF7, NLRX1, HINT2, ABCB7, NFS1, MRPL22, ATP5F1B, PRELID1, SYNJ2BP, MRS2, DARS2, GFM1, NME6, OPA1, YRDC, ALDH1B1, SPG7, TRMU, MRPS30, NDUFB10, THNSL1, RPUSD4, MT-ND4, ECSIT, NDUFS3, DHRS4, MDH2, GTPBP10, RMDN3, PMPCA, NDUFB8, ATP5PD, MRPS10, FAHD1, PISD, OGDH, DECR1, DTYMK, GPD2, CISD1, MGST1, ACSS1, TMEM11, MALSU1, LARS2, SLC25A19, TEFM, SDHD, TIMM21, MYO19, MTX3, AK4, NME3, MIPEP, NUDT5, NARS2, TMEM177, FKBP8, MT-CO1, DNAJC19, REXO2, GDAP1, LIG3, MRPL1, AKAP1, PCK2, IBA57, ABCB10, FAHD2A, MTERF4, COQ7, CCDC51, C8orf82, MRPL14, AK2, ABCD1

Column: mmc5.xlsx-Table_S4-Table_S3_Upregulated_Hsp90α_PPI_TRAP1_KO_WT
Genes (520): MRPL53, OCIAD1, MRPS12, PPIF, TMEM177, MRPS17, MT-ND4, PMPCA, PTCD1, NDUFB7, MYO19, GTPBP3, ATPAF1, MPST, AFG3L2, OXA1L, MRPS11, ATP5ME, COQ8B, MALSU1, DHTKD1, SLC25A4, MRPS15, TMEM65, PDF, BAK1, NDUFS1, GLUD1, NDUFS2, SDR39U1, MRPL24, SLC25A21, DNAJC30, MRPS33, DCAKD, DIABLO, TMEM11, NDUFA2, PDHX, NIPSNAP1, ETFA, NDUFB9, ME2, HTATIP2, MRPL46, CARS2, AK2, MRPS16, NDUFV1, AMACR, MRPL38, PTGR3, TTC19, PCCA, SUCLG2, MRPL12, SCO1, PDP2, AIFM1, MTFR1L, TFB2M, GADD45GIP1, NDUFB4, COXFA4, ACAA1, POLDIP2, ACSF3, APOO, MUL1, RCC1L, SUCLG1, IDH3B, FKBP8, PMPCB, FAHD2A, COA3, PUS1, COQ5, CPT2, NDUFC2, SLIRP, GPT2, MRPS24, NIPSNAP2, NUBPL, CLPB, CLYBL, ATP5F1B, GCDH, SFXN4, ROMO1, MRPL58, CHDH, MRPL41, NDUFS3, MRPS25, TIMM23, RHOT2, ATP5PB, DAP3, PRELID1, MTHFD1L, DMAC2L, VDAC1, MTHFD2, GRPEL2, MCCC2, CLPX, CHCHD6, MRPL16, TRNT1, MTHFS, ATP5F1D, MRPL48, QRSL1, HDHD5, MECR, MTO1, ABHD11, CISD1, MRPL21, TIMM50, MRPL44, WARS2, ATAD3A, HINT2, MRPL10, NDUFA13, IDH2, PTCD3, ALKBH1, ECI1, NDUFS7, COX6C, NDUFA5, NDUFAF3, ACAD9, DTYMK, MRPL55, CHCHD3, CBR4, FAM162A, RHOT1, NT5DC2, EARS2, SURF1, NDUFB5, LARS2, SHMT2, PPOX, MRPL28, APOOL, HIBADH, MTX1, MRPS7, UQCRFS1, ISOC2, MRPS2, RMDN1, HSPE1, GLS, TIMM22, ALDH18A1, DDX28, STOML2, TEFM, LYRM4, SOD2, COA1, COX4I1, TFB1M, MRPL9, IDH3G, MRPL1, GSTK1, MCCC1, HCCS, HARS2, MFN2, ETFB, MRPL49, FASTKD2, CS, SLC25A1, SLC25A6, SLC25A5, SARS2, PARL, SLC25A13, FOXRED1, UQCRC1, DNAJC11, COQ3, RMDN3, MCL1, TRUB2, GPX1, HSDL2, EXOG, NDUFB6, PRDX4, PTGES2, UQCRQ, NME3, MGST3, MRPS18B, ECSIT, VDAC3, MRPS30, ARG2, SLC25A3, HSPD1, MRPL43, IDH3A, COX7C, SCP2, MIEF1, MRM3, ACAT1, MRPS28, IARS2, TIMCC, NDUFB11, DGUOK, MTCH2, MRPL14, PARS2, DUS2, HADHA, AK3, NDUFA6, XPNPEP3, MIPEP, ETHE1, ETFDH, ACADM, GLDC, FDXR, PDP1, TIMM21, MRPS31, PCCB, TMEM205, HSPA9, MT-CO2, GHITM, PRDX3, NDUFS6, MAIP1, TOMM40, AGK, METTL17, MDH2, ABCB7, VWA8, FARS2, MRPS26, MRPS35, PHB1, MFF, CPT1A, TDRKH, ACSS3, SLC25A32, TXNRD2, PNPT1, MRPS10, DHRS7B, LETM1, TOMM20, NDUFV3, FDX1, SDHB, COX7A2L, TRMT10C, TIMM17A, MT-ATP6, YARS2, NDUFA9, MRPS9, COX11, CYB5R3, YME1L1, THNSL1, MCAT, FASTKD4, CYB5B, COX5B, BCAT2, MRPS6, ATP5PO, TIMM29, PNPLA8, MT-ND1, DBT, NDUFB3, MTG1, COA7, HSD17B10, METTL8, ACADSB, L2HGDH, MPC2, ABCB8, MRPS23, RDH13, NDUFAF1, TOMM22, MRPL2, MRPS21, FLAD1, COX5A, PISD, SLC25A11, TST, NARS2, GOLPH3, GCAT, MTRF1L, RIDA, PGS1, SLC25A19, TFAM, MRPS34, NDUFB8, AUH, CDK5RAP1, PHB2, NDUFV2, SLC25A24, LONP1, TMEM70, FAHD1, COQ8A, NDUFS8, LRPPRC, MRPL20, ECHS1, FH, CCDC51, OAT, SUOX, TUFM, ECI2, PRDX5, ACAD8, NDUFA8, RTN4IP1, ARMCX3, DHX30, MRPS18A, ELAC2, NFS1, CPOX, ECH1, NDUFS4, MTIF2, GATB, TSFM, VDAC2, MRPL45, SLC25A12, SDHA, IMMT, HSDL1, SLC25A22, MMAB, HADH, NDUFB10, SPG7, ALAS1, CKMT1B, ATAD1, PYCR1, DHODH, RPUSD4, ABHD10, IVD, UQCRB, DUT, NDUFS5, COX15, DLST, LACTB, UQCR10, ALDH1B1, MTFR1, TIMM44, RARS2, ATAD3B, ALDH5A1, SUPV3L1, MRS2, SUCLA2, MTPAP, MRPL17, NUDT9, CYCS, MT-CYB, SLC25A10, PTPMT1, RMND1, TRMU, D2HGDH, MTFP1, ATP5F1A, MTX3, MRPL37, TOMM70, OPA3, MRPL11, ACOT13, MRPL18, HSP90AA1, PDHB, POLRMT, MICU1, GPD2, MRPL15, EXD2, MTERF3, ALDH4A1, TACO1, PPA2, BPHL, AGPAT5, PLGRKT, SFXN1, MRPL13, ATP5MK, MTCH1, SFXN2, GFM1, DNAJA3, AKAP1, MRPS22, BCKDHA, MRPS27, MAVS, MT-ND5, MRPL4, DLAT, C1QBP, DLD, HAGH, GOT2, MRPS5, SLC25A20, MRPL27, PYCR2, PGAM5, METTL15, PUSL1, PDSS2, UQCRC2, C2orf69, ATPAF2, IBA57, THEM4, RDH14, SLC25A14, GRSF1, MRPL39, ATP5PD, PXMP4, NDUFAF2, SSBP1, SAMM50, GRPEL1, LETMD1, ARMC10, SCO2, MRPL47, OSGEPL1, CLPP, TMLHE, NDUFAF4, NDUFA10, TSPO, UQCC1, ACOT9, MRPL22, MIMS1, LAP3, ATP5F1C, MMUT, MRPL40, AK4, FIS1, TIMMDC1, CHCHD1, CCDC127, HIBCH, TAMM41, THG1L, AARS2, LACTB2, RSAD1, ACO2, TARS2, FKBP10, PTRH2, HADHB, TOP3A, PDHA1, FPGS, NT5DC3, MGME1, MRPL23, MRPL3, CYC1, MIX23, BCS1L, NSUN4, COX17, MRPL19, PDK3, YBEY, MPC1, RPUSD3

Column: mmc6.xlsx-Table_S5-Table_S5_Upregulated_Hsp90β_PPI_TRAP1_KO_WT
Genes (419): TOMM20, MRPS6, HSD17B10, NDUFB1, MRPL23, FUNDC2, MFF, TMEM205, ALDH18A1, ABCB8, SUCLG1, NDUFA13, METTL15, MECR, CLPB, PPA2, MPC1, SLC25A13, MRPS21, TOP3A, HDHD5, RCC1L, SELENOO, PDHX, COQ6, MRPL55, TRMT61B, ECHDC1, TTC19, COX17, ETHE1, GPX1, COX15, BAX, CS, NDUFA8, MRPS23, HTATIP2, METTL17, MRPL40, FECH, MMAB, HADHB, SLC25A21, TSFM, ACAD8, RMDN1, NDUFAF1, SUCLA2, MRPS15, SLC25A11, MRPL11, OXSM, CDK5RAP1, SDHB, GTPBP10, COX5B, RSAD1, CYC1, SDR39U1, NUDT9, SLC25A19, HSP90AB1, MRPS35, RIDA, NFU1, IMMT, NDUFA11, MRPL48, MTX2, CPT1A, CYCS, DCAKD, UQCRQ, OCIAD1, MRPL9, MIEF1, PHB1, PDHB, MYO19, LETMD1, MRPL47, NDUFB8, DMAC2, CYB5B, NDUFA9, MIMS1, PPTC7, COA3, TAMM41, AFG3L2, DMAC2L, MAVS, MRPS26, C1QBP, IDH3B, COX4I1, TRMT10C, COA1, DUS2, YBEY, LRPPRC, RDH13, MCL1, HINT2, SLIRP, ACOT7, CPT2, SLC25A10, HSDL2, TRMU, RBFA, MTX1, AUH, METTL8, COXFA4, NDUFAF7, COQ7, NDUFS3, SDHD, ATP5F1D, MTHFD2, SYNJ2BP, MTFP1, MRPL28, QRSL1, MRPL46, MT-ND4, ISCA1, SOD2, BCS1L, UQCRFS1, TOMM40, MRPS33, GRPEL1, MPC2, MRPL43, MPV17L2, FAM162A, CLPX, NDUFB10, MRPL15, SLC25A12, MRPL3, SLC25A32, TMEM11, DLAT, DNAJC30, BCKDHB, MRPS18B, PDSS2, COQ5, ATP5F1B, THNSL1, COX5A, MTERF3, PC, NDUFAF5, AGPAT5, NDUFA7, MT-ND1, NDUFC2, UQCRC2, POLG, NDUFB4, MRM2, MT-CO2, ACAA1, ACP6, ALDH5A1, MRPL30, MUL1, ATP5PB, PDK1, POLG2, TSPO, NIPSNAP2, ACAT1, LYRM7, MRPS16, GTPBP3, ROMO1, RTN4IP1, MRPS24, ABHD10, MRPL50, PTCD1, NDUFB3, DDX28, TXNRD2, PDK3, POLRMT, SFXN1, NARS2, SAMM50, VWA8, MRPS18A, DNAJC11, PTPMT1, CISD1, MRPL24, VDAC3, FDX1, NDUFA6, SCO2, PHB2, MRPS12, MRPS17, CARS2, MRPL13, MRPS11, MRPL18, LYPLAL1, BPHL, L2HGDH, SPR, MRPL49, MRPL53, MIX23, TOMM70, TACO1, MRPS31, CHDH, TDRKH, CHCHD3, MRPL10, ACOT13, ALDH4A1, DHRS7B, NDUFB7, MRPS27, THEM4, COQ8B, NIPSNAP1, TIMM10B, TMEM65, MTCH2, AKR7A2, PUSL1, MRPL20, GRPEL2, GPT2, NDUFS4, SSBP1, OXA1L, TIMCC, PDP2, GADD45GIP1, CBR4, NDUFB9, TIMM50, TMLHE, PRDX3, MRPS34, OAT, IDH3A, TIMM23, NDUFAF3, NDUFV3, TMEM126B, C8orf82, MRRF, ECI1, NFS1, MTRF1L, ISCU, TMEM70, TIMM44, OMA1, MGME1, TFB2M, NDUFAB1, AKAP1, CLPP, ATP5ME, MRPS10, NSUN4, PNKD, MCCC2, PYCR1, NDUFS7, ETFA, DTYMK, ATP5IF1, MRPS30, MRPS14, MCAT, AK2, PGS1, HSPD1, APOO, MRPL4, HINT1, YRDC, OPA3, SLC25A4, TOMM22, MRPS7, AK3, PTRH2, NDUFA2, ATPAF2, IARS2, MALSU1, MRPL39, EARS2, NDUFS6, MT-ATP6, MAIP1, ABCB7, MRPL22, GSTK1, SIRT3, IBA57, MRPL41, ATAD3B, ATP5MK, SLC25A33, DAP3, CHCHD1, NDUFS8, ECHS1, PRDX5, PDHA1, NDUFA12, NDUFS2, FASTKD4, SLC25A14, COX7A2L, AMACR, PARS2, MRPL21, DIABLO, SIRT5, NDUFA5, BAK1, MFN2, TFAM, MRPL12, FIS1, ARL2, GCAT, MRPL14, TST, RPUSD3, FAHD1, COA7, HSPE1, ACACA, MICU1, MT-ND5, PYCR2, AGK, TMEM126A, NDUFB6, MRPL44, HMGCL, FASTKD3, NDUFAF4, TOMM34, MRM3, TUFM, COQ8A, UQCR10, SPG7, LYRM4, EXOG, PTGR3, COX18, HCCS, NDUFS5, MRPL2, UQCRC1, AK4, ATPAF1, LACTB2, APOOL, GOT2, MTG1, MRPS2, UQCRB, ALKBH1, MRPL27, NDUFAF2, NDUFV1, MRPL17, COX11, COX20, NME6, UQCC1, BCAT2, ATP5F1C, TIMMDC1, MRPS28, MRPL1, SLC25A6, SLC25A20, ATAD3A, ETFDH, SLC25A5, PRXL2A, MT-CO1, COMTD1, GLS, EXD2, SCO1, ATP5PD, CCDC51, MT-CYB, ARMCX3, AIFM1, ATP5PO, VDAC2, ETFB, MTX3, NDUFV2, BCL2L13, SLC25A22, MRPS25

Column: mmc7.xlsx-Table_S6-Table_S6_Downregulated_Hsp90α_PPI_TRAP1_KO_WT
Genes (9): PLSCR3, HMGCL, CAT, FASTKD3, TRAP1, ABCD1, HSP90AA1, MGST1, LYPLAL1

Column: mmc9.xlsx-Table_S8-Table_S8_Upregulated_Hsp90α-only_PPI_TRAP1_KO_WT
Genes (165): CLYBL, PUS1, MIPEP, NDUFS1, LETM1, DLST, ACAD9, MTHFS, RHOT1, PLGRKT, PISD, HSDL1, MRPL19, SLC25A24, MPST, NDUFB5, ACO2, MRPL58, PMPCA, COX7C, ISOC2, PNPT1, HADH, RMDN3, DNAJA3, RMND1, MTCH1, ABHD11, ECI2, HAGH, ECSIT, SARS2, VDAC1, MRPL45, CHCHD6, FASTKD2, MRPS5, PGAM5, BCKDHA, HSP90AA1, SFXN2, HADHA, PMPCB, CYB5R3, FAHD2A, SUCLG2, NDUFB11, ACADSB, ATP5F1A, ACSS3, SHMT2, TRNT1, FDXR, PRELID1, IDH2, SFXN4, MRPL16, YARS2, SLC25A1, SCP2, PCCB, ACSF3, CPOX, FOXRED1, WARS2, MCCC1, ARG2, IDH3G, LAP3, LARS2, TIMM22, MMUT, ATAD1, NT5DC3, LACTB, RPUSD4, IVD, RHOT2, MTHFD1L, STOML2, MDH2, FARS2, C2orf69, TFB1M, GLDC, ALAS1, NT5DC2, ECH1, RARS2, TMEM177, TIMM17A, MRPS9, SUPV3L1, NME3, ALDH1B1, D2HGDH, POLDIP2, MTIF2, COX6C, CCDC127, NUBPL, SLC25A3, HSPA9, DHTKD1, PARL, DHX30, DUT, HIBADH, PNPLA8, MTFR1, LONP1, OSGEPL1, GRSF1, ACOT9, AARS2, PRDX4, PDF, COQ3, TEFM, MRPL37, ELAC2, MTFR1L, PXMP4, GFM1, HIBCH, XPNPEP3, MTPAP, HARS2, PDP1, SUOX, ARMC10, FLAD1, GATB, PCCA, PPOX, TRUB2, MTO1, MRPL38, TARS2, YME1L1, THG1L, FKBP8, FPGS, MRPS22, GPD2, SDHA, ACADM, PTCD3, FKBP10, DGUOK, GOLPH3, TIMM21, ME2, PPIF, CKMT1B, GCDH, TIMM29, DLD, NDUFA10, DBT, GHITM, GLUD1, FH, DHODH, SURF1

Column: mmc10.xlsx-Table_S9-Table_S9_Hsp90α_PPI_acquired_in_TRAP1_KO
Genes (76): SELENOO, ENDOG, MT-CO1, DMAC2, MTG2, MRM2, COX20, COMTD1, UQCRH, PNKD, SLC25A44, TIMM10B, MRPL32, POLG2, LYRM7, MRPL34, HDHD3, ADCK1, NDUFA7, COQ7, CHCHD4, DNAJC19, MICU2, MRPS14, HSP90AA1, NDUFAB1, FXN, ATP5IF1, MTFR2, GUK1, NDUFAF5, SIRT3, OMA1, MACROD1, COX10, NME6, FTH1, YRDC, SPR, RBFA, NDUFB1, MRPL30, ACP6, GPAM, COQ9, ACAD10, NUDT6, BAX, SLC25A29, TOMM34, COX18, DNLZ, MRPL50, TIMM8B, AFG1L, NGRN, RPIA, NFU1, SIRT5, MIGA1, PDK2, SLC25A33, ISCA1, TOMM5, MTERF4, NOCT, TMEM126A, TIMM17B, SDHD, SLC25A40, MCUB, DGLUCY, SYNJ2BP, IDI1, TRIT1, PPTC7

Column: mmc11.xlsx-Table_S10-Table_S10_Upregulated_Hsp90β-only_PPI_TRAP1_KO_WT
Genes (38): MCUB, HDHD3, TRIT1, CHCHD4, TIMM17B, GPAM, DNLZ, ENDOG, FTH1, MTFR2, NUDT6, ADCK1, ARMC10, MRPL34, UQCRH, COX10, PLGRKT, ISOC2, ACAD10, SLC25A44, MTFR1L, AFG1L, SLC25A40, HSP90AB1, DGLUCY, RPIA, NGRN, TIMM8B, NOCT, COQ9, MICU2, SLC25A29, CHCHD6, IDI1, MIGA1, SURF1, C2orf69, FXN

Column: mmc12.xlsx-Table_S11-Table_S11_Upregulated_TRAP1_PPI_Hsp90α_KO_WT
Genes (17): ATAD3A, MDH2, TUFM, ALDH9A1, PHB1, VDAC1, HADHB, SLC25A3, DLAT, HADHA, SSBP1, ACADM, HSPE1, VDAC2, GOT2, SUCLA2, CHCHD3

Column: mmc14.xlsx-Table_S13-Table_S13_Upregulated_TRAP1_PPI_Hsp90α_KO_only
Genes (9): DLAT, HSPE1, SLC25A3, ALDH9A1, GOT2, HADHB, CHCHD3, SSBP1, ATAD3A

Column: mmc15.xlsx-Table_S14-Table_S14_Upregulated_TRAP1_PPI_Hsp90β_KO_WT
Genes (12): VDAC1, PHB1, IDE, TUFM, SLC25A6, SLC25A5, ACADM, PHB2, HADHA, VDAC2, MDH2, SUCLA2

Column: mmc18.xlsx-Table_S17-Table_S17_TRAP1_PPI_only_in_Hsp90_KO
Genes (28): LYPLA1, PRDX6, AIFM1, LDHB, DNAJA3, LRPPRC, TIMM50, FASN, SFXN1, TFAM, MT-CO2, SHMT2, PARK7, LAP3, DHX30, AGK, IMMT, PPIF, OPA1, UQCRC2, PMPCB, VDAC3, SLC25A13, PGAM5, TARS2, IDH2, PAICS, DCXR
